Paper: PMC12823407
Source: Rummagene, which extracts columns of genes from supplementary tables. Genes are given as human symbols even where the study used another organism, and not in the table's order.

Column: 41586_2025_9703_MOESM1_ESM.pdf-3-Unnamed_0
Genes (12): RPS29, RPS19, RPS26, FAU, RPS20, RPS23, RPS21, RPS27, RPS25, RPS28, HTR1E, RPS24
